Paper: PMC8806971
Source: Rummagene, which extracts columns of genes from supplementary tables. Genes are given as human symbols even where the study used another organism, and not in the table's order.

Column: KBIE_12_1988368.nxml--Unnamed_0
Caption: of 14 genes were retained in GSE62646, 11 in GSE6636 and 10 in GSE123342 (**Table 1**)  LASSO analysis results of 14 common DEGs in 3 datasets(Intercept)BCL6SLC11A1LILRB2CDAZFP36AQP9LRG1CSF3RDYSFLILRA2CYP1B1CFPGZMKSTEAP4
Genes (14): DYSF GZMK AQP9 STEAP4 LRG1 LILRA2 CSF3R ZFP36 CYP1B1 SLC11A1 CDA LILRB2 BCL6 CFP
